Paper: PMC12179087
Source: Rummagene, which extracts columns of genes from supplementary tables. Genes are given as human symbols even where the study used another organism, and not in the table's order.

Column: fphar-16-1612169.nxml-TABLE_2-Id
Genes (5): C4A, C2, C5, C6, C3
